Source: Rummagene, which extracts columns of genes from supplementary tables. Genes are given as human symbols even where the study used another organism, and not in the table's order.

Genes (89): CXCL10 TNC ACKR3 TNFRSF12A OLR1 IFIH1 IL32 IFIT3 CACYBP MICB CTSL IL1A IL36RN IFI27 EREG CD300A TYMP PSMD3 PAK2 CCNA2 AREG ZBTB16 TGFBR3 ITGB2 SCARB1 PLK1 RORC SREBF1 RAD21 TRAF2 IL12RB2 SKP2 ADRM1 NR3C2 ACKR1 C1QB PSMA7 HSP90AA1 RAC2 HIF1A GZMB CD86 IL24 PSMD14 PMAIP1 CCL17 C1QA HMGB1 PPIA ISG15 C7 FADD PYCARD HMGB3 IFI16 BCL2A1 PRKDC TNFRSF25 PTGES PGC SEMA4F SPP1 TXNIP TFRC PLAU P2RY14 TNFAIP3 CD14 CST4 NPR1 CCL20 SPI1 PLXNC1 ITGA3 PSMD11 CKLF LGALS1 CXCL1 NMB NFKB2 MMP12 MMP9 HLA-C DES KAT2B MET MAFB STC2 BMP1
Column: Table1.XLS-corResult-Supplementary_Table_S1_Correlation_results_among_IRGs_and_FRGs
Caption: Click here for additional data file

Genes (43): NCF2 ELAVL1 SCD TNFAIP3 OTUB1 BRD4 TXNIP SLC2A3 TP63 AURKA PRKAA2 MT1G RRM2 BACH1 HSF1 FADS2 MAFG PANX1 GCH1 PSAT1 HRAS HILPDA DDIT3 HMGB1 NOS2 ATG5 SLC2A1 TFRC PIK3CA HSPB1 GABARAPL1 FANCD2 LONP1 CEBPG UBC PTGS2 NOX1 SLC7A5 RELA CAPG HIF1A PGD OXSR1
Column: Table1.XLS-corResult-Unnamed_1
Caption: Click here for additional data file

Paper: PMC8908453
